Paper: PMC10321094 (part 7 of 15)
Gene lists read by software from the paper's tables and supplementary files (Rummagene). Names were converted to human gene symbols, whatever the organism studied; row order is not kept.

Column: final_pnc_supptables_bhad142.xlsx-Table_S14-Unnamed_69
Caption: HumanHap550 Genotyping BeadChip v1.1, Illumina HumanHap550 Genotyping BeadChip v3, and the Affymetrix AxiomExpress platform (**Supplementary Table 1**)  Click here for additional data file
Genes (211): WAC, PRDM8, LAMB1, PRUNE1, RNASE1, KIF1C, AGT, PLCB1, DOCK6, RAB3GAP2, UFM1, GABBR2, SEMA3C, TUBB6, CCDC88C, PPT1, RYR1, MECP2, MFF, ZNF37A, LFNG, VASH1, SUMF1, FANCC, COQ2, CRELD1, SETBP1, SEMA3D, KISS1R, NF2, EEF1A2, TARDBP, TTR, ATRNL1, PRKCG, ARNT2, BCOR, GCK, VAC14, CHN1, CEP120, CPT1C, AGA, ATP2B4, SCN5A, DNM1, CTNNB1, CIT, RTN2, TRDN, MEN1, ARID1B, KCNQ2, COXFA4, TUFM, ZYG11B, ADAR, AIFM1, HACE1, JPH1, DSTYK, GTF2IRD1, EXT1, KLRC4, COG6, CASK, PHC1, MTPAP, PLEKHG5, ZBTB20, KCTD17, VAMP1, SCN9A, AP4S1, FKTN, FIG4, TUBB3, TUBA8, FSD1L, ATL1, ARHGAP31, MTMR2, DYSF, ZNF445, GTF2I, ADSL, GDI2, SCN8A, PIGA, BRAT1, SCN2A, ARSI, KCNC3, GLDC, DCDC1, RHOBTB2, PIK3CA, SLC1A2, PNPLA6, DPM1, EIF2B4, NPAP1, ADK, GMPPB, SCD5, POLR3A, DHCR7, PLAGL1, OPHN1, NSDHL, SLC16A2, NDUFB8, PDCD10, RPS28, CCDC88A, INTS10, CLN3, POMGNT2, AHDC1, SUCLA2, UBL3, TUBB4A, MRTFB, PLA2G6, TBP, MIPEP, NCEH1, PNPO, NLRP3, HEPACAM, CCR1, KLHL7, DLX2, PLAA, BTD, GRIN2D, CC2D2A, GPM6A, SHANK3, SCN1A, PTPN11, TAOK2, ALG14, SHROOM4, TSC1, SCOC, CLPB, STRADA, ATXN2, SQSTM1, AFG3L2, WARS2, NDUFS4, CLCN2, TMTC3, KCNA2, NDUFA12, H2BC3, ATXN7, ZBTB24, TAF15, GNA11, FANCD2, SC5D, CEP164, CCBE1, FGF12, BSCL2, BRAF, PDHX, HSF2, MEFV, ARL3, PRNP, HPCA, SLC12A5, ZDHHC9, KMT2A, VCP, TTC19, NDUFA13, ELMO1, NKX2-1, ATAD3A, ERMN, USP9Y, NEU1, PTS, PCCA, ARHGEF10, SBF1, NDUFA10, CHD6, FBN1, TYROBP, PGAP1, BMPR1A, PIK3R2, SLC10A7, SPECC1L, CWF19L1, STX1B, WDPCP, RCE1, GLO1, SACS, HHATL, AK9, HERC2, SPG21, DAAM2

Column: final_pnc_supptables_bhad142.xlsx-Table_S14-Unnamed_70
Caption: HumanHap550 Genotyping BeadChip v1.1, Illumina HumanHap550 Genotyping BeadChip v3, and the Affymetrix AxiomExpress platform (**Supplementary Table 1**)  Click here for additional data file
Genes (211): ARL13B, UBA1, SLC20A2, POMT1, NLRC4, POLR3A, SAMD9L, ERLIN2, GJA5, SYNE2, PIK3R5, ASS1, TIMM8A, SH2B1, SKI, MLH3, EIF2B1, DLX6, TCTN1, ITPR1, SLC17A5, COBL, SEZ6, NOTCH3, RNF125, SLC2A1, RAB3GAP2, MRPS2, EEF1A2, CREBBP, EBP, ENG, CLCN4, ARSI, ABCB9, RPS8, VANGL2, NFIX, ZMYM2, GLI2, CLN5, PGAP1, STAR, MTUS1, KCNJ13, RTN2, GJA1, VAMP7, BCOR, MSMO1, KCNA2, SNAP29, YTHDF2, SLC1A3, WARS2, MEFV, SEC14L2, EXT2, AP2M1, STXBP1, PLEKHG5, EGR2, ADAR, VPS33B, GNAO1, ERCC8, ALDOB, KLF7, ABCA7, MAP7, SNAP25, RNASEH2C, DNM1, FGF14, ARID1B, KCNQ3, ACAN, NDUFS2, MEF2C, FANCE, ATXN2, UBTF, SYNGAP1, HNRNPA1L2, ENC1, IDH1, SACS, PANK2, LBH, ZNHIT3, EPHA4, NUBPL, PIK3R2, VPS13A, SBF2, FGD4, PPP1R15B, FGF17, MBTPS2, TGFBR2, ATXN1, IRF2BP2, PLP1, SHISA9, FARS2, SURF1, GLDC, STAT4, TUBB3, COPA, EEIG1, SHFL, SYT1, SCN1B, PHGDH, GANAB, MED25, ARHGAP31, RPS23, EIF2B3, MDH2, SYNPR, PRKD1, MID1, SMC3, CMTM5, DENND5A, SLC3A1, FDX2, ELOVL4, AGA, TWIST1, DCTN1, MLH1, WDR62, CLP1, PIK3CA, PRNP, PIGA, ALG14, SCN9A, SEPSECS, IFIH1, ALMS1, COQ8A, COLQ, NSMF, TBC1D24, SLC30A10, RPE65, CPT1C, KMT2A, MFN2, KIF5A, MGAT2, GPC3, PCDH15, GTF2H5, ATL1, FBXL2, KIDINS220, FANCD2, SDHB, IMMT, WASHC5, ALAD, BRAF, CCM2, GJB2, IFT43, NUS1, ESR2, EXT1, DKK1, SDHC, RAB18, PALB2, SALL1, MMS22L, ACY1, SDHA, ALDH6A1, SNX10, PPP2R1A, SPG11, CELSR2, PRKRA, GRIA2, CACNA1H, AIFM1, STMN2, TAF15, SESN3, SC5D, CHURC1, LRFN4, TTC19, STAT5B, TRPV6, NDUFS1, FKTN, SPG21, LGI3, IGHMBP2, ATXN7, HS6ST1, GTF2E2, TTBK2, RAB3GAP1, PCCB, GSS

Column: final_pnc_supptables_bhad142.xlsx-Table_S14-Unnamed_71
Caption: HumanHap550 Genotyping BeadChip v1.1, Illumina HumanHap550 Genotyping BeadChip v3, and the Affymetrix AxiomExpress platform (**Supplementary Table 1**)  Click here for additional data file
Genes (207): REEP2, POLR3A, FGF12, TBCE, ADAR, PPP3CA, KIDINS220, TMCO1, ZCCHC24, DIMT1, PCDH19, FANCA, MSH2, SLA, CHRDL1, ABCF1, ARL3, MME, CSNK2A1, KCNA1, ZNF134, CENPE, LRIG2, COG1, TSC2, PGAP1, NDUFV1, KLHL41, TMTC3, SYNE2, COX7C, ATL1, NF1, AHCY, FGFR3, NTM, SMAD3, FOXP1, DNM1, PLPP1, KCNJ13, SALL1, MICU1, HACE1, HECW2, FBN1, SDHA, TSEN2, CSPP1, PRUNE1, ATP6AP2, ST3GAL3, ATXN3, ADSL, SRPX2, ADCYAP1R1, TGFB1, TOE1, ATXN2, ALMS1, MLLT3, NFIA, ECM1, CCR1, TTBK2, NEFH, MTFMT, PDE11A, AGA, KCNC3, SCN1A, SQSTM1, HSPB8, SCN8A, CACNA1C, HNRNPU, TYROBP, NFIX, PTS, LRP1B, SPG21, TUBB2A, EXOSC8, NAV1, PEX19, KCNT1, SNAP25, NEB, NEK1, TBC1D24, EIF2B2, RAB7A, PNPLA6, PSMC3IP, CLN3, GPR162, ELOVL4, KLRC4, ARID1B, CHMP2B, CWF19L1, PRNP, BUB1, ATXN1, TUBA1A, EZR, NBEAL1, MGAT2, SOD1, GFM1, FGFR1, AP4S1, MEN1, MEFV, TBL2, NR0B1, TK2, POC1B, MLH3, TUBG1, CNTN2, DPF2, CDKL5, FANCE, TENM4, ABCC8, ADD3, ACSF3, ECHS1, MTOR, AUTS2, UCHL1, RNASEH2C, MBTPS2, HNRNPA1, SELENON, NF2, DES, SLC35F1, RANBP3L, CYFIP2, TUBB4A, VCP, KLHL7, ITFG1, SCN3A, SHISA2, BDNF, SIL1, LRP6, FANCM, KCNA2, CASD1, MKS1, PTGFRN, LRRC58, POLR3B, GRIP1, NDUFS1, BCS1L, MTMR2, PNPT1, NLGN4X, NDUFS2, DYRK1B, SYNGAP1, HIVEP3, ATXN7, STAT3, TPD52, FKTN, FANCD2, BCL11A, MMADHC, NRXN1, WARS2, SEMA4D, FIG4, HYCC1, FUS, NDUFS3, HECW1, TMEM106B, CHRNA7, ABCA7, NDUFB7, ZIC1, BRAF, RAB18, NLRP3, MLH1, PCCA, TTYH1, THPO, TREM2, MDH2, MECP2, FBXO44, PIEZO2, UBE3A, PLA2G6, GPC3, SLC25A15, TIMM8A, PIK3CA, CLN5, DCTN1

Column: final_pnc_supptables_bhad142.xlsx-Table_S14-Unnamed_72
Caption: HumanHap550 Genotyping BeadChip v1.1, Illumina HumanHap550 Genotyping BeadChip v3, and the Affymetrix AxiomExpress platform (**Supplementary Table 1**)  Click here for additional data file
Genes (214): KCNB1, SERPINI1, SIPA1L1, TREM2, PEX16, ATL1, RANBP3L, DLX2, SHROOM4, MEN1, NDUFV1, ADSL, CLMP, NF2, DNAJB14, BUB1, RAP1B, CCDC88C, HACE1, ADD3, MEFV, GANAB, FANCC, VIPAS39, PGK1, SEPSECS, TRMT61A, CRB2, ADPRS, DSTYK, KIDINS220, CACNA1C, FGFR3, UBP1, ALMS1, PROKR2, TYROBP, SLC20A2, PLEKHG5, SQSTM1, PHF21A, KDM1A, NEMF, BMP2, GLO1, CDC45, NAGS, CTDP1, FOXN2, SACS, PGAP1, PHF20L1, SUMF1, SBF1, MYH14, TAFA5, HEPACAM, POMT1, DNMT1, FANCE, NDUFAF4, FANCB, HNRNPU, ST3GAL5, HIRA, CDH2, SC5D, FUS, NBR1, MFN2, FKTN, PNPLA6, MEF2C, WARS2, GLA, SLC44A1, RNASEH2C, TUBA4A, MFF, TGFB1, NDUFS2, GPC3, CCDC88A, TPP1, B4GALT1, SLC52A3, SCN2A, MIPEP, RABGAP1L, BRCA1, PLEC, CARNS1, TUBB4A, KIF2C, PHGDH, SORL1, ABCA7, WDR45, SDHAF2, SLC24A2, CLN6, UBE3A, SCN1B, MLC1, DHCR7, CTBP1, TUBB3, ZDHHC15, MDH2, NDUFS8, NF1, TOMM40, MOCS1, ATXN3, PBX3, ARSI, FGF13, PCCB, ARL13B, KCNQ2, KCND3, GUSB, ERCC8, ITPK1, ECE1, HPRT1, PTPRZ1, DGUOK, CEP120, FANCA, POLR3A, KCNA2, EXTL3, UBAC2, NLGN4X, YWHAG, PLAA, NDUFV2, DES, CYFIP2, MITF, HS6ST1, MECP2, NDN, TUFM, TSR2, PANK2, RAB3GAP2, KCNMA1, PAG1, NDUFA9, ADAR, FLRT1, TRIP12, GLI3, VCP, GFPT1, EIF2B5, AKT1, DHTKD1, MSH6, BUB1B, NPAP1, ALG6, GLE1, HIVEP2, SRPX2, ASL, ATP6AP2, MVK, CHMP2B, CRMP1, WASHC5, STRADA, SEMA3E, ATXN1, DCTN1, TBK1, NDUFS3, SLC6A1, TBC1D24, FAH, BCL11B, B3GALNT1, GATAD2B, DHFR, SYN1, IL23R, WAC, EDN3, KLRC4, AP3B2, HTT, HECW2, EIF1AD, ATXN7, ABCD1, TMEM107, KMT2A, SDHD, WDPCP, RNASET2, MTRR, ATXN2, CAV1, HHATL, HESX1, SDHA, P2RX7, CST3, GRIN2B, DDHD1, EXT2, MEIS1

Column: final_pnc_supptables_bhad142.xlsx-Table_S14-Unnamed_73
Caption: HumanHap550 Genotyping BeadChip v1.1, Illumina HumanHap550 Genotyping BeadChip v3, and the Affymetrix AxiomExpress platform (**Supplementary Table 1**)  Click here for additional data file
Genes (213): KLRC4, ATXN2, ARID2, PACS1, DYNC1H1, GLO1, SLC6A1, ERLIN2, FDX2, GRIP1, B3GALT2, KCNQ1, GABBR2, TUBA1A, PAH, PRKACA, ATXN10, HRAS, CACNA1H, SORL1, CLTC, ARSI, SDHA, ZBTB20, SCN1B, SDHD, PRUNE2, VAMP1, NDUFV2, SLC25A22, SERPINI1, FAM117B, MOCS2, KCNQ3, NUS1, NDUFS4, HSDL1, NDUFV1, EIF2S3, PNPLA6, BPTF, ARL13B, HARS1, SPX, FRRS1L, KRIT1, NDUFS3, CLN3, KITLG, STRADA, NEUROD2, KIDINS220, DLX5, MEN1, SCN8A, ATP13A2, CEP120, MLH1, GLRB, UBTF, FKTN, HECW2, PIGV, TYROBP, FGF8, OSGEP, SPCS3, DACT1, TUBG1, FLRT3, PCDH19, DYSF, NALCN, ATRIP, ZNF704, SLC12A5, SLC25A15, TMEM106B, PIK3CA, PPOX, NDUFA10, LONP1, STXBP1, NIPBL, GLA, CRKL, AGA, CDH19, TTN, EEF1A1, FGD4, PLEC, DDN, EYA1, CCNJ, PPP2R2B, TBC1D24, PLA2G6, ACVR1, RTN2, BMPR1A, GLDC, CNR1, PIGA, CHRNB1, WDR11, PCGF6, MGME1, PUM1, WARS2, LIPA, CD59, ATXN1, SYNJ1, TBCD, SCN3A, GJB1, SQSTM1, VCP, NEFL, GPC4, PIK3R3, BRAF, SLC18A2, SP110, RUSC2, NECAP1, KIF7, RNASEH2C, ABCC8, WAC, RBM17, STAT4, LMNA, PHIP, MECP2, SPG21, FYN, PANK2, STIM1, RAB7A, RAB11FIP2, KIF14, LIPT1, GNPAT, DCAF17, MFF, RNASEH1, MYSM1, KCTD20, GUF1, DHCR24, DENND4A, PMPCA, GRIN2D, FRMD4B, GNA11, RPIA, GPRASP1, HNRNPH2, ASNS, CLCN4, NFAT5, FANCD2, TPP1, FANCB, SBF2, MEIS2, SDHB, CCDC88A, ALDH5A1, KY, DPM2, PHLDA1, FIG4, WDR35, PRPH, SCN2A, HS6ST1, TP53, ACY1, MOB3B, ACSL4, PSMD12, OPA1, RAB3GAP2, KATNBL1, JAG1, FANCC, SACS, TCTN1, CSTB, MBTPS2, XRCC3, CCDC186, TMEM240, SYN1, SLC35F1, TUBB4A, BUB1B, ADSL, STN1, SCAPER, UNC13A, MAOB, TEF, ABCD1, HPD, ERCC8, PRUNE1, GTF2I, SCN9A, SON

Column: final_pnc_supptables_bhad142.xlsx-Table_S14-Unnamed_74
Caption: HumanHap550 Genotyping BeadChip v1.1, Illumina HumanHap550 Genotyping BeadChip v3, and the Affymetrix AxiomExpress platform (**Supplementary Table 1**)  Click here for additional data file
Genes (210): SH3PXD2A, PLA2G6, NEUROD2, PLD3, ZC4H2, PTS, VPS35, GNAQ, LRP5, A2ML1, MTMR2, SC5D, TUBB3, PLAA, AGT, LAMP2, RECQL4, MLH1, LARGE1, KCNJ5, UBTF, SMARCA2, KLRC4, FANCE, NDRG2, NNAT, NECAP1, SLC33A1, PLEC, FANCB, XRCC1, NTSR2, EPG5, DHX57, NBPF11, MKS1, ST3GAL5, POMT1, TUBB4A, PGAP1, GNG4, PPP1CB, MTRR, ADD3, PHIP, KDM1A, TFAP2A, FBP1, SLC6A8, KCNT1, ARSA, AIFM1, ARF1, PUM2, UBA1, HIBCH, CHMP2B, ALG14, TBCK, MEN1, SYNGAP1, KCNQ5, SRGAP1, PAFAH1B1, VPS13A, PARD6B, NOTCH1, ARNT2, SIX3, MEIS2, FSCN2, PTPN2, NDUFA12, MLH3, CDKL5, EEF1A2, CLN3, PRKAG1, TUBA1A, HTT, DHCR24, FLRT1, ELP2, SPG21, BPTF, PIGA, PLAGL1, B3GAT3, ATXN3, SCO1, DGUOK, DNM1, GMPPB, NDUFS4, MSTO1, ADSL, MCM3AP, GRM1, MFN2, FRRS1L, KCNQ2, CSNK1E, TTC19, ATXN10, CARS2, ALG9, ALAD, DLX6, HFM1, PANK2, ARL13B, NFIA, RTKN, ZIC1, PRUNE1, RNASEH2C, TDRD9, GJB1, GPR158, EIF3E, RNASEH1, LHX2, PRKRA, SCN8A, KLHL7, HRAS, DACT1, PRDM8, WDR48, SHANK1, CSNK1D, STXBP1, NEFL, PRKAR1B, ARID4B, SLC2A1, SHPK, BRAF, NLRC4, NOTCH3, SCN3A, CYFIP2, NBPF9, PDE11A, FYTTD1, B3GAT1, KCNJ11, GLI3, BAP1, MTF2, UBE3A, EYA1, HYCC1, MME, ALG2, CREBBP, MBTPS2, SLC25A22, CC2D2A, PIK3CA, BRCA1, WASHC5, DHCR7, SOX5, ATRIP, HACE1, ARHGAP31, TBC1D24, TUFM, RUSC2, MEFV, BOLA3, ARID1B, PRX, POMGNT2, TBX2, NPTN, PRRT2, ADCY5, LMNA, RAI14, ELN, SCN1A, NUF2, UCHL1, TBCE, STS, COQ2, PXK, SURF1, DMTN, ALDH1A1, EP300, SCN2A, NDUFV1, IGSF3, PROKR2, MED25, NR0B1, MGP, NAGS, TINF2, TBP, MEF2C, SUCLA2, STX1B, KCND3, KAZN, FH, EIF2B1

Column: final_pnc_supptables_bhad142.xlsx-Table_S14-Unnamed_75
Caption: HumanHap550 Genotyping BeadChip v1.1, Illumina HumanHap550 Genotyping BeadChip v3, and the Affymetrix AxiomExpress platform (**Supplementary Table 1**)  Click here for additional data file
Genes (198): IFIH1, MCOLN1, TBCK, SGCE, TTC19, COG6, MTFMT, GCLC, PLA2G6, CLCN2, PBX3, PEX2, PMPCA, GM2A, AGRN, RNF170, KIF5A, SCN9A, GAP43, PIGH, BMP2, WNK1, ARID2, NTM, JAG1, PCDH15, CCSER1, NF2, SNCAIP, ALDH1A1, DNAJC15, SLC44A5, SLCO1A2, TCTN2, POLR3A, CC2D2A, TMCO1, FAM161A, ADD3, SCN3A, NDUFS4, PIK3CA, HEPACAM, TAF1, CEP55, SURF1, DDHD1, KYNU, ISLR2, AP5Z1, SMAD3, PINK1, CNTNAP5, RERE, MEFV, COLQ, SS18L2, KCNH7, GAD1, AHCY, ARL6, NALCN, PGAP1, VAMP1, KIDINS220, TBC1D20, HPRT1, SVIL, CREBBP, KMT2D, PHGDH, FANCI, HNRNPU, FANCB, IGHMBP2, ZBTB20, HNRNPH2, UCP2, NBPF15, SPG21, GJB1, SBF1, FANCF, NDUFS3, KCNA1, ARID1A, TIMM13, GNAQ, B4GALNT1, H3C12, UBE3A, ANKH, SOX11, CIZ1, MDH2, TANC2, ARSI, CPT1A, ATXN2, FAT2, TMEM240, FAN1, TMTC3, GATAD2B, NEFH, HACE1, GLS, ATXN1, COQ7, KIAA0753, DGUOK, SNAP25, CYFIP2, CLCN7, STMN4, GPC4, POPDC1, SLITRK1, ALDH18A1, NRXN3, CCT5, CSF1R, NLGN4X, CYP2R1, WASHC5, NFX1, NFE2L2, BRAF, KCNQ3, PRNP, EIF4G1, KMT2A, CACNA1H, MECP2, OPHN1, CDKL5, FKTN, STARD7, PHYH, NME7, ADGRV1, BOLA3, LTBP3, TRAK1, SCN1A, TDP1, RASGEF1A, SGTB, DDAH2, MTMR2, AARS2, POMGNT2, EBP, NSDHL, NEUROD2, CEP135, SDHB, TARDBP, PANK2, RNASEH2C, PRRT2, SEC24C, NMD3, ALX3, MED12, MBTPS2, HECW2, GMPPB, MED17, FANCD2, MMP2, COG1, TREM2, SNRPN, PSMC3IP, RYR1, CDK6, GTF2I, SCN2A, STAT4, MKS1, AGT, HSD17B4, CTDP1, WAC, BAG4, TP53RK, NRP2, WDR35, ARAP2, AIPL1, TPP1, GUF1, RAPGEF2, KATNIP, SCARB2, WDR11, MID1

Column: final_pnc_supptables_bhad142.xlsx-Table_S14-Unnamed_76
Caption: HumanHap550 Genotyping BeadChip v1.1, Illumina HumanHap550 Genotyping BeadChip v3, and the Affymetrix AxiomExpress platform (**Supplementary Table 1**)  Click here for additional data file
Genes (209): CIITA, KCNJ10, TPP1, BACH2, STX7, EMD, HEPACAM, TIMELESS, SLC22A5, FGF8, TUFM, MPC2, PTCH2, WDR62, NDUFS8, SORT1, DOCK6, FANCF, HNRNPU, AGO1, SDHC, TRAPPC12, KCNC3, DHX30, PBX3, FMNL1, HPRT1, SCN9A, KCNQ2, BSCL2, MLH1, GUF1, TYROBP, PRKG1, GABBR2, TRIP13, LRRC40, PEX5, NECAP1, PGAP1, SCN1B, MORC2, NPAP1, SEMA3A, HACD1, ATXN3, RC3H2, FIG4, STN1, PRMT7, PADI2, FAM234B, SHANK3, SLC1A2, SLITRK1, AGRN, DCC, MBTPS2, DNM2, CACNA1D, SCN3A, XRCC5, ARL6IP1, PLAA, FGFR1, MAK, NDUFS6, NUMB, ADSL, CLTC, SON, TRMT9B, STX1B, HES6, SEC14L5, ADCY6, JPH3, SCN8A, COG1, ARL13B, SAMD9L, VPS13A, MFN2, WASHC5, PEX16, SPIN1, AHR, CLN3, PIGA, HACE1, FANCE, FGFR3, ASPM, RNASEH2C, DACT1, SDHAF2, USH2A, SNAP29, B9D1, GLDC, FANCB, AP1S1, FAM111A, RHOBTB2, EFHC1, DHCR7, NGLY1, ACOX2, FRRS1L, B4GALT1, ZEB2, GLB1, CDKL5, ACSL4, RNASET2, KIF11, AARS2, SLC35A2, RAB3GAP2, SCN2A, PANK2, PIK3CA, RNF170, TLE4, EEF1A2, BCAN, KMT2A, ADCY5, PIGC, ATXN1, IFRD1, ARSA, KIF7, MEIS2, PRRC1, PCDH15, COG6, PPT1, PPP1R15B, BUB1, ITPR1, PCDH12, ELAVL2, NF1, CHKB, RHEBL1, SEMA6D, JAG1, SDHD, UQCRQ, BRCA2, SDHA, SGK3, TUBB3, TIMM50, BRAF, ZNF335, GDNF, AP3B2, TCTN2, DNAJC6, GDPD1, ECD, TFG, PIK3C2A, ARHGAP31, PTEN, RNF5, COLEC11, TUBA1A, FXYD1, KIDINS220, PLAGL1, WARS2, SPG21, PIK3R3, SMAD4, RECQL4, ADD3, TBC1D24, GNA11, ALDH6A1, BCS1L, PLA2G6, GNAS, AP4E1, B9D2, GTF2E2, FGD4, AP4M1, ALG12, SLC25A15, ALDH18A1, TMEM163, TIMM8A, MSMO1, PDHX, SOD1, TMTC3, DCAF17, EIF2S3, GLI3, ZFX, CUL4B, TOE1, FKTN, CEP126, SLC52A3, CEP63

Column: final_pnc_supptables_bhad142.xlsx-Table_S14-Unnamed_77
Caption: HumanHap550 Genotyping BeadChip v1.1, Illumina HumanHap550 Genotyping BeadChip v3, and the Affymetrix AxiomExpress platform (**Supplementary Table 1**)  Click here for additional data file
Genes (205): ACY1, TMX3, TUBB3, NDUFV1, RAB3GAP2, MRPS33, MCM3AP, RAB39B, KCNA1, GLS, TTC8, ARID1B, POLR2J, MEF2C, SON, SIL1, NDUFB8, GNAL, NPAP1, ATL1, MED25, SMAD3, TTC28, GOLIM4, MFSD2A, RHOBTB2, GLI2, VPS33B, BCAP29, SGO2, KIDINS220, AKT1, TFAP2A, DHFR, KCNA2, TLR4, ANKS1B, SECISBP2, SUMF1, WNK1, HDAC11, ERMARD, ATXN10, STAT3, OGDHL, NDUFA13, BUB1B, SAMD9L, MIPEP, NDUFS8, ADAR, KCNJ10, RUSC2, HSD17B4, NDUFV2, DCHS1, RFT1, MLH1, PTBP2, TBK1, MAFB, MED12, MICU1, NEFH, ST3GAL5, GM2A, FIG4, TIMM8A, SLC6A1, ARX, UBE2T, SH3GL1, CHN1, SEZ6L, SHANK3, COG6, KCNH1, HRAS, SCN8A, SC5D, FA2H, SACS, EFHC1, MID1, ACOX2, PEX10, KLHL7, ARL6, ARNT2, AGA, NDUFA12, ATXN3, HACE1, FANCI, SCN1A, SCP2, PLA2G6, RAB7A, FANCF, SMARCB1, GTF2H5, CEP120, DACT1, ATXN7, TYROBP, ATXN2, AHCY, MEIS2, PRUNE1, TACC1, TYMP, ELMO1, RORB, DIP2B, PGAP1, LONP1, FBXO7, GNA11, VPS13D, KIF7, RAD21, RREB1, CCDC88A, MEN1, PIK3C2A, TGFB1, KIAA0232, EIF2B4, OSBPL10, GLRB, UNC13A, CACNA1H, MBP, TTR, TMCO1, EEF2, TBC1D24, CLTC, CFL2, FLRT3, ZDHHC17, CAPN3, NIPBL, SKI, WDR35, ALDH3A2, MEIS1, GFPT1, PIK3CA, VCP, CLCN4, KCNT1, GMPPB, RLIM, SMARCA4, SMARCA2, MLXIPL, CLN3, TECPR2, NFU1, WARS2, RNASEH2C, ZFYVE26, C1QL3, STXBP1, SERPINI1, NDUFS1, DNMT1, PGM3, AGL, PRELID3B, TBP, SEMA4A, CLCN2, KCNT2, KCNJ11, SLITRK1, KCNQ3, EBP, WASHC5, WDR48, AP4M1, SDHA, SLC35A2, CASK, TIAM2, FBXO2, RPL7L1, TRAK1, FANCG, AARS2, FKTN, CRB1, ATXN1, WAC, CLCN1, HACD1, MEFV, SORL1, GUF1, TUBB4A, CLN5, ZFHX4, TMEM163, ZC3H11A

Column: final_pnc_supptables_bhad142.xlsx-Table_S14-Unnamed_78
Caption: HumanHap550 Genotyping BeadChip v1.1, Illumina HumanHap550 Genotyping BeadChip v3, and the Affymetrix AxiomExpress platform (**Supplementary Table 1**)  Click here for additional data file
Genes (201): ATP6V1G1, IFRD1, ATXN3, CCR1, PPP3CA, TOE1, CACYBP, LANCL1, FKTN, FARS2, FANCF, TMTC3, MTMR2, FBXO7, TBL2, MLH1, COL2A1, SETBP1, LTBP3, TMEM70, FANCG, STAT4, ALOXE3, NUP133, STN1, SNX14, MDH2, CLPB, AIPL1, TIAL1, ATAD1, ASNS, LYST, TBC1D24, LIG4, PPP2R1A, BRWD3, PIK3CA, TUBB3, GUF1, KCNB1, NEU1, MTRR, SLC35A2, KCNH1, CTSB, PHF21A, MEFV, PLP1, TREM2, GNAS, SLC1A2, MCM3AP, CCDC88A, LMBRD1, AARS2, CD96, KCNA2, FTL, JAK2, GABRA1, KCNT1, PLAA, SCN2A, EPG5, TNFRSF1A, TYROBP, NRXN3, COG6, CACNA1G, GNAQ, ARHGAP31, ABHD12, MEF2C, FANCB, ENC1, UCHL1, EDNRB, TMEM240, KIF1C, LHX2, PGAP2, AP4E1, ATXN2, PRKAG2, ADPRS, AASDHPPT, MPZL1, GNAZ, DHCR7, CLIC2, ARL13B, SV2A, BCAT1, KMT2A, FAN1, S100PBP, XPR1, SBF2, ADCY6, SLC16A2, FBN1, GFAP, SNCAIP, PTPN11, PARVB, CC2D2A, NIPA1, CIZ1, COLQ, CNTNAP2, NFIX, RNASEH2C, IFIT2, DYNLT1, BIN1, SLC6A8, GPC4, SDHD, ACSL4, TOX, SYNGAP1, WASHC5, ARID1B, STXBP1, VAMP1, DNAL4, GATAD2B, PLEKHG5, NDUFV2, OPHN1, SLC12A5, EEF1A2, SCN3A, PCID2, AKT1, COQ2, UBE3A, CEP55, POMK, TBR1, KLHL9, SMARCB1, AP5Z1, TPP1, PRUNE1, SOD1, EVI2A, ARNT2, SLC9A9, HTT, HACE1, MIPEP, NARS2, WSB1, DKC1, ASCL1, PGAP1, GLI3, NPHP3, HIRA, DCAF7, BUB1, SDHB, HERC2, SPARCL1, TNRC6B, KIAA0753, SCN8A, ACAN, TUBA1A, EHMT1, TRMT5, JMJD1C, PRKCG, KIF3A, UBTF, GM2A, WARS2, TNR, TMEM209, UNC13A, BRCA2, CORT, FAS, LST1, NAA38, ANTXR1, EIF2S3, APBB2, FANCE, LOX, EIF3J, ATP6V0A2, ASPA, DNAJB2, ALMS1, CDCA7, DMD, FGF8, ATXN1

Column: final_pnc_supptables_bhad142.xlsx-Table_S14-Unnamed_79
Caption: HumanHap550 Genotyping BeadChip v1.1, Illumina HumanHap550 Genotyping BeadChip v3, and the Affymetrix AxiomExpress platform (**Supplementary Table 1**)  Click here for additional data file
Genes (200): PPP1CB, TMEM70, LTBP4, ARVCF, ADAR, NECAP1, SAMD9L, TRIM37, AAAS, CC2D2A, TBC1D24, HECW2, SLC20A2, PCDH19, AP4B1, COLEC11, WDR35, TTR, MKS1, CYB5R3, CLMN, KCNA2, ATXN7, HEPACAM, KCNQ3, EIF2B3, FGF8, SLC30A10, SLC7A14, HESX1, SOD1, PIK3CA, AP1S2, PEX16, RECQL4, CSF1R, TPM4, AFG3L2, KCNJ5, LGI1, FDXACB1, GLI2, FKTN, TMEM106B, PLAA, HBB, SCN9A, BCS1L, UBAC2, APPBP2, SCOC, STXBP1, FANCG, TAC3, XPO1, PIK3R2, SNAP29, STX16, CCR1, XPNPEP3, GNAO1, TNRC6C, RYR2, VPS13A, EXOSC6, PPP3CA, CRX, RNASEH2C, HFM1, FAT2, TUBB2B, PHYH, FBXO7, KY, CCBE1, VPS35, YWHAG, SURF1, KMT2A, MFN2, VPS36, ATXN2, NGLY1, HACE1, ERCC8, BCL11A, ALAD, TNXB, SHPK, KIF11, POLR2J, PLA2G6, GJB1, CDKL5, CERS1, ATXN3, TTC8, WASHC5, UBE3A, SCN3A, AHCY, SORL1, KCNB1, EPHA3, HIRA, WBP4, POLR3A, SCN8A, TMEM59, LRRC1, CCND2, GMPPB, GOLGA8B, SERPINI1, CTSS, ROCK2, HPRT1, CHRNB1, MEFV, AGT, ARHGAP1, ABHD2, MEX3A, MAGI1, PIEZO2, MYSM1, KIF14, ISG15, FGF12, TGFBR2, VCP, DIAPH1, WDPCP, NEFH, PLEC, GINS2, SHANK1, PDE4B, KIF5A, DNM1, NAXD, APOD, ABCC8, TFG, SHANK3, HYCC1, KCNC1, TIMMDC1, SYNGAP1, MTMR14, LMNB1, SHROOM4, AGA, NDUFV2, USP10, MEF2C, EEF1A2, PCDH15, FANCF, UBA1, ADAM22, NR0B1, CUL4A, SLC9A6, USP46, BUB1B, EFHC1, MTFMT, RREB1, NDUFS4, RYR1, LONP1, AMT, NECAB1, ALPL, ZEB2, COP1, SNX14, CPT1C, NDUFAF6, DOCK6, TECPR2, FIG4, PLLP, MLH1, VPS13D, LEPR, PNPLA6, SCN1A, ARHGAP31, ACOX2, PMS1, QDPR, PMP2, FREM2, ARL3, SPG21, PIGA, ADD3, SMG9

Column: final_pnc_supptables_bhad142.xlsx-Table_S14-Unnamed_80
Caption: HumanHap550 Genotyping BeadChip v1.1, Illumina HumanHap550 Genotyping BeadChip v3, and the Affymetrix AxiomExpress platform (**Supplementary Table 1**)  Click here for additional data file
Genes (202): MOB3B, TUB, SCN8A, PIK3CA, KCNJ8, NDUFS1, ERLIN1, HPGD, SYNJ1, H3C11, ARHGEF9, UBE2A, RYR1, TLK2, EEF2, MYEF2, SASS6, GLI3, FHL1, ARID1A, MEIS2, BRAF, CLPB, FANCG, CTDP1, SMAD4, SLC13A5, SCN1A, LARGE1, ENDOD1, SLC52A2, SEMA4A, ZFHX4, FAT2, AHCY, NEFL, SDHA, TRPM2, SARDH, TGFBR2, ARL6, SP110, BCL11B, FGF12, SYNGAP1, SCN9A, NDUFB8, PEX16, RAB6A, PIEZO2, LTBP4, HBB, MAP4K3, EPHB1, MLH1, NDUFS8, FGF14, KCNA2, GLS, VAMP2, HSD17B4, ATP1A2, TBC1D23, ERCC8, NF1, ADSL, TUBB4A, COQ8A, ASCL1, ABI2, GPC4, TP53, NDUFS4, SURF1, PRKRA, EIF2B4, PDZD2, CNP, TREM2, SNX10, ARHGAP31, PI4KA, AGL, SPTBN4, TRIM26, ATXN3, SLC12A5, SGCE, ALDH6A1, PPP3CA, TNFSF4, LIMK1, AGA, OXR1, TYROBP, TMEM151A, FGFR1, ASAH1, ADD3, SRPX2, COQ9, CYFIP2, TMCO1, PIGA, DYNC1H1, PLAA, RUSC2, NAXD, PRPS1, PRKCG, PHGDH, SCN3A, MLC1, HNRNPA1, RAB3GAP2, EPHA4, SYT14, BRWD3, TFG, CCDC22, HECW2, TBC1D24, NFIX, RNASEH2C, MSH6, SMARCB1, ATXN2, MEFV, VPS29, HRAS, KCNT1, FRRS1L, PNRC2, CC2D2A, SDHD, CARMIL1, SALL1, ARID1B, TSEN34, ETHE1, GOLT1B, CEP164, FIG4, PNPLA6, KMT2A, LEP, FARS2, RAB7A, ALG2, TBC1D20, BMPR1A, TRAPPC6B, HYLS1, AFG3L2, FANCB, USP8, TSPAN3, POLR3A, ENG, LETM2, PAK1, BSCL2, HES7, IGF2, XPO1, L1CAM, FKTN, PLOD1, FBXL4, CEP85L, TAF15, JAG1, SEL1L3, MECR, VCP, RAC1, HS6ST1, HACE1, ATXN7, CRB1, CYP2U1, NDRG1, VAC14, MICU1, CHMP2B, SLC2A1, ATP13A2, KATNIP, TUBB3, DCAF17, FGF8, ZNHIT3, CDC45, VPS36, PLCD1, NTPCR, SOX4, SAMD9L, B4GALT1, SLC12A2, AIFM3, YEATS2

Column: final_pnc_supptables_bhad142.xlsx-Table_S14-Unnamed_81
Caption: HumanHap550 Genotyping BeadChip v1.1, Illumina HumanHap550 Genotyping BeadChip v3, and the Affymetrix AxiomExpress platform (**Supplementary Table 1**)  Click here for additional data file
Genes (191): DNMT1, FANCI, KIDINS220, SARDH, KMT2A, SCN9A, ADPRS, FGFR1, TWIST1, NUP37, ATP2A2, HCFC1, TAF15, BPTF, IFIT1, FRRS1L, VPS41, BCL7A, ANAPC11, SESN3, SMG9, DHTKD1, JADE2, ADAP1, EIF2B3, NDUFV2, GNB1, GNA11, TBC1D24, GP1BA, AGA, CRYAB, EVL, PAFAH1B1, SETD2, LTBP4, TRIM24, GTPBP2, GLI3, BAG5, NRIP3, FANCG, JAG1, ELOVL4, CACNA1A, HRAS, PHGDH, SEMA3A, STRADA, AHDC1, HSPB1, PURA, PEAK1, NDUFS2, ATXN3, EZH2, FH, ACSL4, FANCA, SNAP29, GLUD1, CLCN4, EPCAM, YTHDF2, EPHA4, KIF1C, ADAR, CD247, PRPH, PGAP1, UBTF, TRAPPC12, ADSL, ABHD12, NAXE, STN1, GOLIM4, WASHC5, GMNN, MBD5, N4BP2, EIF2B2, GPC4, LSAMP, IL1RAPL1, TYROBP, SLC35A2, COG1, EDNRB, FUS, CEP55, FBXL16, HNRNPU, TTPA, MITF, FANCF, SYNJ1, SEMA4A, MLH1, ALDH6A1, ABLIM1, TARDBP, FKBP1A, KCNMA1, ALG1, ASPM, NALCN, GPIHBP1, GEMIN4, SHROOM4, CERK, HYCC1, LIPT1, LIG4, PGAP2, PLA2G6, BTK, OGT, ZDHHC21, PLXNB3, STARD9, TLR4, LEPR, VPS13D, HABP4, NBPF9, PEX16, MTRR, MEN1, MICU1, ATXN2, MTOR, BRCA1, NF1, CDK5RAP2, TUBB4A, PRELID3B, BCL2L2, ATXN10, ARHGAP31, ATP5ME, VPS13A, SCN8A, WDR35, KCNT1, MBTPS2, TMOD3, FBN1, TINF2, MYSM1, AP4S1, CEP120, FGF12, SBF1, UBE2H, MCM3AP, PFDN5, FDX2, SP9, TAF4B, KCNQ2, FKTN, BRD4, PLEKHG5, SDHB, KCNQ1, AIFM1, ABCC8, SCN1A, GMPPB, ARID1B, STXBP1, NAGS, NPAS3, RAB3GAP2, WDR43, FGF14, PLPPR1, LIFR, KCNB1, CPT1C, MFN2, RNASEH2C, RYR1, WAC, GATAD2B, TNXB, VAMP1, ATXN7, SGCE, SH2B1

Column: final_pnc_supptables_bhad142.xlsx-Table_S14-Unnamed_82
Caption: HumanHap550 Genotyping BeadChip v1.1, Illumina HumanHap550 Genotyping BeadChip v3, and the Affymetrix AxiomExpress platform (**Supplementary Table 1**)  Click here for additional data file
Genes (201): ERCC8, ATXN3, FGF8, PELI1, ATXN2, MEFV, SARDH, ACOX1, CACNA1H, ZNF483, CTDP1, PRDX1, AGT, VAMP1, PPP1R15B, HYLS1, EZR, AKT1, CLTC, PIK3R2, NSDHL, GRIN2B, STXBP1, GNA11, TMTC3, ADD3, SLC60A1, ATXN1, GNAT2, ARMC5, CDC42SE2, SDHA, GNB1, TTC12, KMT2A, DMPK, CBS, PLA2G6, BMPR1A, PLEKHG5, SGTB, MED25, TRAPPC6B, ZHX1, KCNC3, KCNA1, FKTN, TAF1, LYPLAL1, PEX26, PROS1, HNRNPH2, NTN4, DHCR24, CIZ1, KIDINS220, ATXN7, GUF1, IFIH1, PTS, SLC12A5, SLC18A2, TUBB2A, WAC, AGA, EPHA4, ELN, ZFP69, HRAS, MAP3K5, POMGNT2, TIMM8A, SHISA2, FOXG1, BMS1, ATP2C1, ATL1, ZNHIT3, DNM1, B9D2, TBC1D24, MOCS1, TTC8, CPLX1, CDAN1, NFE2L2, VCP, PKD1, GPR85, PROKR2, AARS2, UCHL1, FANCA, KCNJ6, RPL10A, ODF2L, PEX2, PLPPR4, ADAR, FANCG, MKS1, PRDM16, CLCN7, SCN1A, MEIS2, AP4S1, SH3PXD2A, SLC9A1, KCNA2, WDR35, MSH6, ABHD12, TNXB, TBL2, IVD, CC2D2A, KRAS, ATXN10, PARN, KCNJ11, KCNQ3, DACT1, SPG21, PIK3CA, SYNGAP1, LARGE1, PMP2, PALB2, SCN2A, TRAK1, GLI3, CLN6, AIFM1, SAMD9L, SRGAP2C, ABLIM3, PI4KA, FANCC, PANK2, UBTF, CACYBP, CUL4B, NEK2, DDOST, PRPH, EPAS1, GLDC, NIPBL, NAXD, SERPING1, BDP1, SMG9, SYNJ1, TOMM40, HERC2, ANTXR1, GTPBP2, UBL3, LTBP4, STAT6, PGM3, PNPLA6, PTPN11, FREM2, GTF2H5, HS6ST1, PLAA, CCBE1, ZBTB18, FBXL4, MFN2, SDHC, VPS13A, TMEM50A, HNRNPA2B1, NAB1, RNASEH2C, HECW2, ANK1, MBTPS2, FLRT3, PAK1, BSCL2, LTBP3, SALL1, EIF2B5, WDR73, DHCR7, CUX2, ASPM, SCN5A, EIF2AK3, LHX1, NAGS, B9D1, UBE2Z, RAB3GAP2, NUCLEOLIN, PCDH19, EPG5, PACS1

Column: final_pnc_supptables_bhad142.xlsx-Table_S14-Unnamed_83
Caption: HumanHap550 Genotyping BeadChip v1.1, Illumina HumanHap550 Genotyping BeadChip v3, and the Affymetrix AxiomExpress platform (**Supplementary Table 1**)  Click here for additional data file
Genes (201): HYCC1, ATP1A3, EXOSC10, EEF1A2, GTF2H5, BEX2, NGLY1, NEFH, COG4, MICU1, LINS1, CEP152, GPC3, MERTK, TIMM8A, UNC80, FRMD4A, PCBP2, MFN2, BRCA2, ATXN7, SLC52A3, KCNC1, DCAF17, BLTP1, HSD17B4, SACS, CAMK2A, PEX16, B9D1, HNRNPH2, SDK1, GPT2, MGAT2, TAC3, PIK3R1, COQ9, DNM2, POLR3A, PGAP1, GTF2I, TPP1, SDHB, LIMK1, FANCC, MOCS2, MTMR2, CSE1L, RCBTB2, TEF, NANS, TMBIM1, LARGE1, SPG21, PIK3R2, PLA2G6, SAMD9L, SETBP1, ABCA7, ANOS1, HRAS, DSTYK, GJA5, PAM, FBXO7, ATP8A1, RPE65, AARS1, FBN1, WDR35, AARS2, SEMA4A, KMT2A, ABRACL, TK2, DDX3X, FBP1, PDE11A, ASNS, MEST, MID1, PANK2, CCR1, NDUFS4, GFAP, CLCN2, SMARCA4, FBXO2, CLN3, CCM2, BPTF, EXO1, SCN8A, AP1S2, MOBP, FLRT1, EIF1B, ATP6V1B2, NPAP1, ACOX2, HPCAL4, PACS1, CLTC, KCNQ1, MLH1, ARSA, DHCR7, ASS1, ITPR1, CACNA1H, PIK3CA, SCN1A, PKD1, EIF2B1, GNAS, FLI1, JMJD1C, KLHL9, PIAS2, GPBP1L1, NARF, CYP7B1, ST3GAL5, TUBB4A, VCP, SMARCA2, PIK3R5, GSTM3, TREM2, DHFR, DNM1, TBC1D24, GATAD2B, FLCN, TTN, FUS, KCNQ2, HEPACAM, PRNP, DYNC1H1, BSCL2, SIKE1, BTK, RPL13, SH2B1, SLC12A5, TTC19, NDUFS3, FADS2, NOP10, FGF12, HFM1, AGRN, MPV17, PCDH19, ATXN3, PHGDH, ADSS1, PI4KA, UQCR11, PLAA, MEN1, CTSB, FANCD2, GLI2, CHD7, CEP120, DNA2, NECAP1, RAB3GAP2, PHIP, ATXN2, LRCH1, TRAM1, NFKB2, EIF2B2, SNX14, ABCD1, ALDH18A1, SQSTM1, ELMO1, NDRG1, IL23R, SCNN1G, MTFMT, SLC25A1, SCN3A, PMM2, ARHGEF9, GUF1, TUBB3, MOGS, SLC1A3, MVK, ANK3, STXBP1, PEX5, UFM1, GJB1, ATXN10, SYT1

Column: final_pnc_supptables_bhad142.xlsx-Table_S14-Unnamed_84
Caption: HumanHap550 Genotyping BeadChip v1.1, Illumina HumanHap550 Genotyping BeadChip v3, and the Affymetrix AxiomExpress platform (**Supplementary Table 1**)  Click here for additional data file
Genes (190): SLC25A19, SYNJ1, FGB, ZNF704, MPZ, SBF1, PTS, TMCO1, TYROBP, KCNMA1, PANK2, ARID2, NEU1, KIF2A, TUBB3, FGFR3, LMNA, BRAF, SYNPO, QKI, SIL1, NEUROD1, RNF216, NKAIN1, LAS1L, PIP4K2A, PIGA, CSTB, ALDH3A2, MFN2, KYNU, CSNK2A1, ZBTB20, BAP1, ARSA, SLC2A1, CLCN2, CSF1R, SIPA1L1, SMARCB1, FANCE, BRAT1, PLA2G6, RPL15, PIEZO2, PNPT1, PIK3R2, ARID1B, GIGYF2, CASK, OFD1, TK2, FGFR1, LRP12, ACTR10, TAC3, ACAP3, GOLGA6L4, ATP6AP2, TPP1, MECP2, RHOBTB2, PAFAH1B1, SQSTM1, VPS13A, GPC4, PRPS1, FBXL20, FRY, ABCC8, NF2, FBN1, CLN3, FANCD2, IGF2, PGAP1, NEK1, SV2B, NDUFS1, EIF2B4, GJB1, KCNJ11, PLAA, PRDM8, HSPB1, ATXN10, CAMTA1, ANAPC11, FGF14, PNPLA6, PIK3CA, NALCN, EPHA3, GABRA1, ABLIM2, CYP7B1, SCN3A, TGFB1, ABCD1, FIMP1, FBXO7, BLTP1, KIDINS220, AGTPBP1, DDX21, PRKAR1A, LIMK1, SCN8A, MEIS2, SYNGAP1, FGF12, SCN1B, RECQL4, ARL13B, HACE1, NDUFS8, PHGDH, CDC45, UBE3A, ALPL, MGAT4C, RTKN, MFF, SORL1, HSPB8, KIF14, AGT, BMPR1A, DMD, ATXN1, HACD1, CIZ1, GUCY1A1, UCP2, H3-3B, CC2D2A, FLII, VCAN, EIF2B5, IFIH1, BMP4, MEN1, SMARCA4, SEMA3A, TCF3, ADD3, EMG1, RAB3GAP2, SLC13A5, CDK13, EMD, ATXN3, PCDH15, TTC19, CRIP2, FHL1, ATP1A1, LYST, MME, WDR45, KLLN, MED12, GLRB, COA8, TBC1D24, DDX3X, ERLIN2, SDHD, SEMA4A, SMARCC2, CBX7, BIVM, SURF1, VCP, APBB2, ALDH18A1, ELF2, CEP126, TACC1, BDNF, UBAC2, ASAH1, DSTYK, FOXG1, TP53, GLA, YLPM1, GTF2H5, GMPPB, C21orf91
